Paper: PMC8486213 (part 8 of 18)
Gene lists read by software from the paper's tables and supplementary files (Rummagene). Names were converted to human gene symbols, whatever the organism studied; row order is not kept.

Column: CAS-112-4377-s001.xlsx-Supplementary_Table_8-Unnamed_49
Caption: Research [JFCR]. Clinical information of samples analyzed in this study is shown in Table **[Link]**  Supplementary Material  Click here for additional data file
Genes (321): ABAT, ACTB, ACTG1, ACTN2, ACVR2A, ADAM10, ADCY9, ADCYAP1R1, ALCAM, ALDH1A3, ALDH3A1, ANAPC1, APAF1, APC, ARF6, ARHGDIG, ARHGEF2, ARHGEF25, ATP4A, ATP6V1A, ATP6V1H, ATP7B, ATR, AXIN1, B2M, BCAR3, BCL10, BCL3, BDKRB2, BLVRB, BMP2, BSG, BTRC, C5AR2, CALML3, CALML5, CAMK2B, CAMK2G, CAMTA1, CASP3, CBLC, CCL4, CCNA1, CCND2, CDC6, CDK2, CDK6, CDKN1B, CEP76, CHEK1, CHST3, CHST5, CKS1B, CLDN12, CLDN22, CLN5, COL11A1, COL9A1, CPB2, CPSF1, CPT1A, CSF3R, CSNK1A1, CTNNA1, CTNNA3, CX3CR1, CXCL11, CYP1A1, CYP27A1, DCT, DCX, DGKB, DGKI, DUSP6, DUSP7, EHD2, EIF4A3, ETNK2, EXOSC4, EZH2, EZR, FADD, FARP2, FAS, FBLN5, FBXO17, FBXW8, FGD1, FGF20, FGF23, FGF6, FIG4, FMO3, FN1, G6PC2, GABRA4, GABRG3, GALK1, GALNT3, GAST, GBA2, GBP2, GFPT1, GGT5, GJA4, GJD2, GMPR2, GNA12, GNAZ, GNG13, GNG2, GP1BA, GPAT2, GSK3A, GSPT2, GTF2A2, GTF2H1, H2AC20, H2AC4, H2AC6, H2BC11, H2BC13, H2BC17, H2BC5, H4C1, H4C15, HIBCH, HLA-DOA, HLA-DRA, HLA-DRB4, HNRNPD, HRAS, HS3ST4, HSP90AA1, HSPA8, HSPG2, IFIT2, IFITM1, IFNGR2, IGFBP2, IL13RA2, IL15, IL3, ITGB7, ITPR2, ITPR3, KCNJ1, KCNJ16, KNL1, KRAS, LAMA3, LAMC1, LAS1L, LILRB5, LMNB1, LPAR3, LPCAT4, LSM2, LTBP1, MAP2K6, MAPK1, MAPK10, MAPK12, MAPK9, MCEE, MCM2, MDM2, ME1, MED25, MET, MKNK1, MMP3, MRC2, MT-ND5, MUC17, MUC5B, MYD88, NAPA, NCBP1, NCBP2, NDRG1, NDUFB1, NDUFB5, NDUFB9, NFS1, NLRP2, NOLC1, NOTCH2, NR1I3, NUP155, OAS2, OPN5, OR2Y1, ORC1, PCNA, PCP4, PECAM1, PER2, PEX11B, PEX5, PFAS, PIK3CA, PIK3CB, PIK3R1, PIK3R2, PITX2, PLA2G4E, PLCG2, PLPP3, POLE2, POLR2A, POLR2B, POLR2G, POLR2H, POLR2L, POM121, PPP2R5D, PPP3CA, PRDX5, PRKAA2, PRKAB2, PRKAG2, PRKAR2B, PRKCB, PRKX, PRL, PRNP, PSMA2, PSMB1, PSMB3, PSMB6, PSMB8, PSMB9, PSMC1, PSMC2, PSMC5, PSMD11, PSMD12, PSMD7, PSMD8, PSME1, PSME2, PSMF1, PTEN, PTH2R, PTK2B, PTPN2, PTTG1, PYCR3, RAC1, RAD21, RAF1, RALGDS, RASA1, RASGRP1, RBMX, RELA, RIGI, RNF31, RNPS1, ROCK1, RPL17, RPL18, RPL18A, RPL30, RPL9, RPS26, RPS27A, RPS6KA5, SCARB1, SCP2, SGO2, SLC16A3, SLC1A3, SLC25A5, SLC2A3, SLC35D1, SLC43A2, SLC7A6, SMC3, SORT1, SPCS1, SPTBN2, SPTBN5, SSR1, ST3GAL4, STAT5B, TAAR1, TAF12, TAS2R7, TBXAS1, TCAP, TCEA1, TCF7L1, TGFB1, TGFBR1, TGFBR2, TLE4, TLL2, TMPRSS3, TNFRSF10D, TNNC1, TRAF2, TRAF6, TXNDC5, UBA52, UBAC1, UBE2E1, UBR2, UGGT1, UGT1A1, UGT1A6, UGT1A9, UGT2B4, USP11, VDAC2, VEGFB, VEGFD, YES1, YWHAE, ZNF98

Column: CAS-112-4377-s001.xlsx-Supplementary_Table_8-Unnamed_50
Caption: Research [JFCR]. Clinical information of samples analyzed in this study is shown in Table **[Link]**  Supplementary Material  Click here for additional data file
Genes (317): ACAT2, ADCY4, ADCYAP1, ADORA2A, ADRB1, AGPAT5, AKR1D1, AKT2, ALDH3B1, AP1S2, APH1B, ARAF, ARPC1A, ATF1, ATP10A, ATP1A2, ATP5F1A, ATP6V1H, BCL10, BMP2, BTRC, C2, CA1, CACNA2D4, CALM3, CALML3, CAMK2D, CAMK4, CASP6, CASP8, CCND1, CCR10, CD3D, CD4, CD46, CD59, CDC27, CDH2, CDK1, CDK4, CEP290, CFHR2, CHEK1, CHRM1, CLDN10, COL12A1, COL14A1, COL1A1, COL9A2, COX4I1, CPAP, CPT1B, CS, CSF2, CSNK1D, CSNK2B, CTSH, CUL5, CXCL12, CXCL5, CYP1A2, CYP27B1, CYP2S1, DCP2, DGKA, DGKG, DLG1, DLGAP2, DUSP3, EIF2S1, ELK1, EP300, ERN1, FASLG, FBLIM1, FBXO6, FBXW11, FGF18, FGF22, FGF5, FKBP14, FOXO4, FPR2, G6PD, GAA, GABRA5, GABRR1, GALNT8, GAMT, GAPDH, GATM, GBA3, GCH1, GH1, GJA5, GLA, GLI2, GNA13, GNAI2, GNB1, GNB4, GNG2, GSTO1, GTF2F1, GTF2H2, H2AC18, H2AC4, H2AC8, H2BC13, H2BC15, H2BC21, H3C15, H4C4, HACL1, HGSNAT, HLA-C, HLA-DOB, HLA-F, HNRNPF, HS3ST3B1, HSP90AA1, HSPA1B, IFIT1, IFNA1, IGFBP3, IL17RA, IPCEF1, ITGAV, ITGB8, ITPR2, ITPR3, JAG1, KCNB1, KCNJ2, KIF2C, KRT19, LAMA3, LAMB3, LAMC1, LAMC3, LCP2, LDLR, LIPF, LONP2, LPAR3, LSM4, LTB, LTC4S, M6PR, MAGI3, MAN1C1, MAOB, MAP2K1, MAP2K7, MAP3K2, MAPK10, MAPK3, MAPKAP1, MAPKAPK2, MAPT, MAVS, MCM3, MMP7, MMRN1, MSH2, MT-ND6, MUC1, MUC19, MYLK, NCK1, NCOA3, NDST1, NDUFB10, NDUFB6, NEDD1, NFATC3, NFATC4, NFKB1, NFX1, NFYA, NGF, NLRC5, NOTCH3, NPBWR2, NR1D2, NR4A1, NUP107, NUP153, NUP210, NUP62, NUP93, OAS3, OR9A2, ORC2, PDE6C, PEDS1-UBE2V1, PEMT, PENK, PEX19, PF4, PIAS4, PICALM, PIK3CD, PIK3CG, PIK3R1, PIK3R2, PLA2G4A, PLA2G4F, PLCE1, PLCG1, PLCZ1, POLR2A, POLR2B, POLR2H, POLR2I, POLR3B, POMC, PPARA, PPAT, PPP1R12B, PPP2CA, PPP2R1B, PRKAB1, PRKACA, PRKACG, PRKCB, PRKCG, PRPF8, PRPH, PRPS1, PSMA1, PSMA3, PSMB10, PSMB2, PSMB4, PSMB7, PSMB9, PSMC2, PSMC3, PSMC6, PSMD12, PSMD13, PSMD6, PSMD8, PSMD9, PSME2, PSMF1, PTPN6, PUS1, PXMP2, RAB11A, RAC2, RAD51, RASGRF1, RBX1, REL, RELA, REV1, RHOH, RLN3, RPL10, RPL18, RPL18A, RPL19, RPL27A, RPS27, RPS6KA1, RRAS, SCN3B, SDC3, SELE, SELENOW, SERPINA3, SERPINB2, SERPINB5, SGO1, SHC3, SKP1, SLC25A4, SLC2A4, SLC38A5, SLC44A3, SLC4A3, SLIT1, SORCS3, SRC, TAF13, TAS2R13, TGFB3, TGIF1, THBS1, THEM4, TJP1, TNFRSF14, TRAF3, TRAF6, TRIB3, TUBGCP2, UBA52, UBE2N, UBE2S, UBR4, UCK1, UGT1A3, UGT1A5, UTS2B, VPS36, VPS37C, VPS37D, WAS, WRAP53, WSB1, WWTR1, XIAP, XPA, YWHAE, ZNF555

Column: CAS-112-4377-s001.xlsx-Supplementary_Table_8-Unnamed_51
Caption: Research [JFCR]. Clinical information of samples analyzed in this study is shown in Table **[Link]**  Supplementary Material  Click here for additional data file
Genes (304): ABCA2, ABCG4, ADCY6, ADCYAP1R1, ADH7, ADORA2B, ADRB2, ALDH1A2, ALDH3B2, AP1M1, AP2M1, APC, AQP10, AQP7, ARAF, ATF6, ATP10D, ATP5PF, ATP6V1G3, AUH, AXIN2, BBOX1, BDKRB1, BMP7, CA2, CALML5, CAMK2G, CAMK4, CASP1, CASP2, CASP7, CBLC, CCL2, CCL4L1, CCND1, CCND2, CD3E, CD8A, CDC25B, CDC25C, CDC42, CDK1, CDX2, CENPQ, CEP63, CERK, CHCHD10, CLDN8, CNDP2, CNTN2, COL11A2, COL9A3, COLGALT1, COX7C, CPT2, CRK, CSNK1E, CTPS2, CUL1, CXCL10, CYP26C1, CYP4F2, CYP51A1, DCK, DCTN1, DDX3Y, DEFB126, DERL1, DGKA, DGKH, DGKI, DHX38, DLG3, DOLPP1, DTNBP1, ECH1, EGFR, ELN, EP300, EPB41L1, ESPL1, ETNK1, FBXO4, FCGR2C, FGF23, FKBP14, FNTA, FOXO1, FPR1, FRG1, FZR1, G6PC1, GABRA6, GABRR2, GALC, GCDH, GCG, GCNT1, GGT6, GH2, GJA8, GLI2, GNA11, GNAI3, GNB2, GNG12, GNG2, GOT1, GPD2, GPI, GRB2, GRK1, GSTA2, GSTK1, GTF2F2, GTF2H3, H2AC18, H2AC20, H2AC7, H2BC13, H2BC14, H2BC15, H3-3B, H4C1, H4C16, H4C6, HABP4, HLA-DPA1, HLA-E, HNRNPH1, HRAS, HS3ST3A1, HSD17B12, HSPA8, HSPD1, HSPE1, HYAL1, IFIT3, IFNA1, IFNE, IFNGR1, IGFBP4, IL4, IP6K2, IRAK4, IRF1, IRF4, IRS2, ITGAV, ITGB1, ITPR3, KAZN, KCNC2, KCNJ3, KIR2DL1, KLRD1, KRAS, LAMA2, LAMA4, LAMC2, LCK, LGMN, LILRB4, LPIN1, MAOA, MAP2K1, MAP2K2, MAPK1, MAPK7, MAPKAPK2, MCF2, MCM4, MED10, MET, MMP8, MUC15, MYBPC3, MYL3, NDUFA1, NDUFB7, NDUFC1, NFKB2, NFYB, NME1, NMI, NOTCH4, NPBWR1, NR1D1, NR1I2, NRAS, NSD2, NTSR2, NUP133, ODC1, OLR1, OR2A14, OR52E2, ORC4, PARD6B, PARVA, PDCD1LG2, PDE6D, PDPK1, PF4V1, PI4KB, PIK3CG, PIK3R1, PIK3R5, PLCB2, PLCG1, PLCG2, POLB, POLR2C, POLR2I, POLR2J, POLR3E, PPP1CA, PPP2CB, PRKAA2, PRKAB2, PRKACB, PRKAG3, PRODH, PROS1, PSENEN, PSMA2, PSMA4, PSMB10, PSMB3, PSMB5, PSMB8, PSMC1, PSMC3, PSMC4, PSMD1, PSMD10, PSMD13, PSMD6, PSMD9, PSME1, PSMF1, PTEN, PTPN6, PYCARD, PYGM, RAD51C, RANBP1, RASGRF1, RASGRF2, RBPMS, RELA, RPL10A, RPL11, RPL18A, RPL19, RPL21, RPL28, RPL36, RPS27A, RPS6KA2, SCT, SEC61G, SESN1, SGMS1, SIN3A, SKP2, SLC1A4, SLC23A2, SLC25A4, SLC25A5, SLC2A5, SLC9A8, SLIT3, SMC4, SNU13, SPC25, SQSTM1, TAS2R19, TBP, TCF7L2, TGFB2, TGFB3, TGFBR2, TIMP1, TLR4, TMEM8B, TNFRSF10B, TP53, TRAF6, TRIM25, TUBB6, UBE2L3, UGT2B17, UQCRB, VDAC1, VDAC3, WAS, WFS1, WIPI1, XCL1, XCR1, XPC, YWHAG, ZNF569

Column: CAS-112-4377-s001.xlsx-Supplementary_Table_8-Unnamed_52
Caption: Research [JFCR]. Clinical information of samples analyzed in this study is shown in Table **[Link]**  Supplementary Material  Click here for additional data file
Genes (306): ACAD8, ACVR1C, ADCY1, ADCY3, ADCY7, ADCY8, ADH6, ADRB3, AHCY, AK2, AKR1C2, ALDH4A1, ALDH9A1, ALG10B, ALMS1, ALYREF, AMHR2, ANAPC1, AP1S1, AP3B1, ARHGDIA, ASAH2B, ATP2A1, ATP5ME, ATP5PF, ATP6V1E1, B3GNT4, B4GALT1, BSG, BTRC, C1S, C3, CAB39, CACNA1A, CACNG4, CASP3, CASP8, CASP9, CBLC, CCL24, CCNA2, CCND3, CCNH, CCR5, CD3G, CD4, CD40LG, CD8B, CD9, CDC20, CDC25A, CDC25C, CDC73, CDH11, CDK4, CEP70, CFH, CHRM2, CHSY3, CLCF1, CLDN16, CLDN6, CLOCK, CNOT10, COL21A1, COX6A2, COX7A2L, CRH, CSK, CST7, CTNNB1, CX3CL1, CXCL8, CYCS, CYFIP2, CYP4F3, CYP7B1, DGKQ, DHFR, DNASE2B, DNM1, E2F3, EXOSC9, FADS2, FBXO3, FBXO6, FGF18, FN1, FOXO3, FPR2, G6PD, GABRB1, GAST, GCGR, GGCX, GGT7, GHR, GJB1, GLI3, GNB3, GNG8, GPAT4, GPCPD1, GRP, GSK3A, GTF2H1, GTF2H4, H2AC20, H2AX, H2BC14, H2BC15, H2BC26, H4C12, H4C4, HDAC1, HELZ2, HIP1R, HLA-DPB1, HLA-DRB5, HMGB3, HNRNPH2, HPGD, HRAS, HRH1, HS3ST2, HSPB1, IDH2, IDO1, IFNA1, IFNA2, IFNE, IGFBP5, IL5, IL9R, IRS1, ITGA10, KCNJ11, KCNJ4, KRAS, KYNU, LAMA3, LAMA5, LILRA1, LIMS1, LYN, MAOA, MAP1S, MAP2K2, MAP2K3, MAPK1, MAPK3, MAPK8, MAPT, MCM5, MDH1, MDM2, MET, MIS18BP1, MKI67, MKRN1, MMP9, MYH7, MYO9B, NDUFA2, NDUFB8, NDUFC2, NFATC2, NFATC3, NFKBIA, NFKBIB, NHLRC1, NLRP1, NMT1, NPAS2, NPBWR1, NR0B2, NRG4, NT5M, NUP107, NUP35, NUP37, NUP58, OR51B5, OR52J3, OR6B1, ORC5, PAK5, PDE1A, PDE4D, PDGFD, PDK1, PHOSPHO1, PIK3CA, PIK3CG, PIK3R1, PIK3R2, PIK3R3, PIP5K1C, PLA2G4E, PLCB2, PLCG2, PLCZ1, PLIN1, POLD1, POLR2D, POLR2J, POLR2K, PPP2CA, PPP2R1A, PPP2R5B, PRKAA1, PRKACA, PRKACG, PRKAG1, PRKCG, PRKCI, PRLHR, PSAP, PSMA3, PSMA5, PSMB4, PSMB6, PSMB9, PSMC1, PSMC2, PSMC4, PSMC5, PSMD10, PSMD11, PSMD2, PSMD6, PSME1, PSME2, PTCH1, PTPRM, PYGM, RAB31, RAC1, RALGDS, RASGRF2, RBBP8, RCAN1, RELA, RLN3, RNMT, RPL12, RPL19, RPL21, RPL22, RPL26L1, RPL29, RPN1, RPS27A, RPS28, RPS6KA1, RPS6KA3, RXRB, SCTR, SERPINF2, SH2B2, SHC1, SLC1A5, SLC23A1, SLC27A2, SLC29A2, SLC5A1, SLC7A8, SPARC, STAT5B, STC1, STX2, SUMF2, TAB2, TAOK1, TAS2R10, TBK1, TCEA1, TGFB1, TGFB3, TGFBR1, THBS3, TIAM2, TLR9, TNFRSF10C, TPM3, TPM4, TRAF6, TRIM14, TSPO, TUBA1C, TUBA4A, TUBB2B, TUBB6, UBA52, UGT2B10, UGT2B15, UGT2B17, UQCRFS1, USO1, VDAC2, XAF1, YBX1, YWHAB, ZBTB17, ZC3H14, ZNF570

Column: CAS-112-4377-s001.xlsx-Supplementary_Table_8-Unnamed_53
Caption: Research [JFCR]. Clinical information of samples analyzed in this study is shown in Table **[Link]**  Supplementary Material  Click here for additional data file
Genes (304): ACTC1, ADCY8, ADCY9, AGA, AGPAT3, AKR1C1, AKT1S1, ALDH1A3, ALDH2, ALDH3A2, ALDH9A1, ANKRD1, AOX1, AP2S1, APOE, ARFGAP1, ARHGAP10, ARHGAP27, ARHGEF9, ARPC5L, ATP2A2, ATP6V1A, ATP6V1B2, ATP8B4, B4GALT1, BRDT, C3, CACNA1S, CALML3, CCN2, CCNA1, CCND1, CCNE1, CD247, CD40LG, CD6, CD8A, CDC20, CDC26, CDH1, CDT1, CIITA, CKMT2, CLDN2, CLDN23, CNBP, COIL, COL25A1, COMP, CRAT, CRHR2, CRKL, CSF2RB, CSH1, CXCL12, CYCS, CYP4A22, DBF4, DCTPP1, DDX39B, DHPS, DNA2, DNM2, DUSP2, DUSP4, ELOC, ERCC2, EXOSC10, F3, FGF17, FGF3, FH, FKBP4, FN1, FOXO3, FOXO4, FPR3, GABBR2, GABRB2, GALNT14, GEMIN5, GGT5, GHSR, GJB2, GLI3, GLS2, GNAI1, GNB4, GNG3, GPX8, GRB2, GRK2, GSK3B, GTF2H2, H2AZ1, H2BC13, H2BC14, H4C11, H4C6, HCK, HJURP, HLA-DQA1, HLA-DRB1, HNRNPK, HRAS, HS3ST1, HSP90AA1, IARS1, IDE, IDH1, IDS, IFNA2, IFNA4, IFNG, IGF2R, IGFBP6, INPP5E, IRF1, ITGA10, ITPR1, ITPR2, KCNJ5, KCNS3, KLF4, KLHL20, KLRC1, LAMB1, LCLAT1, LDB3, LILRB3, LIN54, LTA, LTBP1, MAK, MAOA, MAP2K1, MAP2K3, MAP2K6, MAP3K14, MAP3K3, MAPK11, MAPK3, MAPK8, MAPK9, MCM6, MDM2, MMP10, NCK1, NCOA1, NCOR1, NDUFA3, NDUFB9, NDUFS1, NECTIN4, NFATC1, NFKBIA, NFKBIB, NLRC4, NPBWR2, NR4A1, NRF1, NTN1, NUP85, OBSCN, OCLN, OCRL, OFD1, OR10J5, OR2F2, OR51L1, OR52E2, OSMR, OXER1, PAFAH1B1, PAK5, PAOX, PARD3, PCBP1, PDE1B, PDE6A, PDGFC, PDLIM3, PIK3C3, PIK3CB, PIK3CG, PIK3R2, PIK3R5, POLD2, POLR2C, POLR2E, POLR2K, POLR2L, POM121, PPM1A, PPP2CB, PPP2R1B, PRKACB, PRKCB, PRKCD, PRKX, PROC, PSMA4, PSMA6, PSMB10, PSMB5, PSMB7, PSMB8, PSMC2, PSMC3, PSMC5, PSMC6, PSMD11, PSMD12, PSMD3, PSME2, PSMF1, PTCH1, PTK2B, PUM1, PYGB, QTGAL, RAB11A, RAD21, RAF1, RALB, RAN, RAP1A, RBX1, RGN, RGS4, RPA1, RPL13, RPL21, RPL23A, RPL31, RPN2, RPS27A, RPS29, RPS3A, RPS6KA2, RPS6KA6, RPTOR, RRM1, RSU1, SDHA, SDHC, SEC61A2, SELP, SEMA4A, SERPINE1, SGCD, SGMS1, SHH, SLC1A6, SLC25A6, SLC31A1, SLC35A3, SLC37A4, SLC5A2, SLC9A6, SMPD1, SOCS3, SP100, SPHK1, SPHK2, SRC, STAM2, STAT5A, STING1, STK24, SULT1E1, TAB2, TAS2R31, TBL1XR1, TCF7L1, TDRD7, TFB2M, TFRC, TGFB3, THBS2, TNFRSF14, TOMM40, TP53, TRAF5, TRAF6, TSG101, TUBA1A, TUBG1, TYROBP, UBA52, UBE2D3, UBE2N, UGT2A1, UGT2B15, UGT2B7, UNC5D, UTS2B, VAMP8, VDAC1, VDAC3, WIPI1, WLS, ZFPM1, ZNF292

Column: CAS-112-4377-s001.xlsx-Supplementary_Table_8-Unnamed_54
Caption: Research [JFCR]. Clinical information of samples analyzed in this study is shown in Table **[Link]**  Supplementary Material  Click here for additional data file
Genes (299): ACACA, ACTG1, ADORA3, AGPAT4, ALDH1A1, ALDH1A2, ALDH3A1, AMMECR1, AP3M2, APOA1, ARAF, ATP2A3, ATP5MC3, ATP6V1A, ATP6V1B1, ATP6V1F, BCL2L1, BMP8B, BST2, BTG1, C1QB, C8B, CACNB1, CACNG5, CALML3, CASP3, CCL16, CCL4L2, CCND1, CCNE1, CCT6A, CD36, CD4, CD8B, CDC25A, CDK4, CEP76, CFD, CLDN1, CLDN17, CLTC, COL1A2, COL27A1, COL5A2, COX6A2, COXFA4, CP, CREB1, CREBBP, CSF2RA, CWC15, CXCL11, CXCL12, CXCR3, CXCR5, CYP1A1, DHRS4, DHX58, DNAJC6, DNM1L, DOCK1, DOCK4, DRD1, DYNC1H1, E2F2, EDC3, EHD1, ELOB, FABP3, FGA, FGF17, FGF18, FGF4, FLOT1, FOS, FOXO4, FYN, G0S2, GABRB3, GALK1, GALM, GALNT12, GBF1, GCG, GCLC, GJB3, GK, GLRA3, GMNN, GNAI1, GNAI2, GNG4, GRPEL1, GSK3B, GTF2H3, H2BC13, H2BC15, H2BC5, H2BC9, H4C12, H4C15, H4C3, HDAC11, HDAC3, HLA-A, HLA-DOA, HLA-DPA1, HLA-DQA2, HLA-DRA, HMGCS2, HNRNPL, HPGDS, HRAS, HSCB, HSPB1, ICAM1, IDUA, IFNA4, IFNA5, IFNGR1, IL12B, IL1B, IL1RAP, IL20, IL3, INPP5D, IP6K2, IRAK4, ITPR2, ITPR3, ITSN1, KCNJ6, KIR3DL3, KL, KLF1, KLK3, KRAS, LAMA4, LAMB2, LCK, LEFTY1, LEP, LTBP2, MAOB, MAP2K1, MAP2K2, MAP2K6, MAP2K7, MAP3K14, MAPK8, MAPK9, MCM7, MCM8, MMP11, MSH2, MSH3, MYD88, MYDGF, MYH3, NDUFB10, NDUFS2, NPFFR2, NPHS1, NRAS, NUP214, OCRL, OPHN1, OPN3, OR1L8, OR51A7, OR52J3, P2RY10, PAK1, PAK2, PCBP2, PDPK1, PGLS, PHKG2, PHLPP1, PIK3C2B, PIK3R1, PLA2G2D, PLCB1, PLCG1, PLK1, PLN, PNRC1, POLE, POLE4, POLR2F, POLR2L, POTEM, PPARD, PPIF, PPP2R1A, PPP2R2A, PRDX1, PRIM1, PRKACG, PRKCA, PSMA5, PSMA7, PSMA8, PSMB6, PSMB8, PSMC1, PSMC3, PSMC4, PSMC6, PSMD1, PSMD12, PSMD13, PSMD4, PSMD6, PTEN, PTGFR, PTPN1, PVR, PYCR2, PYGL, RAF1, RANBP1, RANBP2, RAP1A, RAPGEF1, RAPGEF3, RBBP8, RBM8A, RHOH, RIMS1, RIPK3, RNF144B, ROCK1, RPA2, RPL10A, RPL15, RPL22, RPL24, RPL32, RPS27A, RPS6KA3, RPS6KB2, RRM2, S100A12, SDHA, SEC13, SERPINE1, SGCD, SGCG, SKP1, SLC1A7, SLC44A1, SLC5A3, SMPD2, SOS2, SPDEF, SPOCK1, SQSTM1, SRPRB, SRSF1, SSNA1, ST6GALNAC4, STAT1, STRADB, SULT1A2, SUPV3L1, TACC3, TCIRG1, TGFBR1, TGS1, THBS1, TJP2, TLR7, TNFRSF12A, TNPO1, TP53, TPM4, TRADD, TRAF3, TRAF6, TRIB3, TUBB, UBA52, UBA7, UBE2D1, UBE2E1, UBE2J2, UBE2S, UBE4B, UCK1, UGT2B4, UPF2, UQCR10, UQCRQ, WNT16, YIF1A, YWHAZ, ZFAT, ZNF595

Column: CAS-112-4377-s001.xlsx-Supplementary_Table_8-Unnamed_55
Caption: Research [JFCR]. Clinical information of samples analyzed in this study is shown in Table **[Link]**  Supplementary Material  Click here for additional data file
Genes (288): AAAS, ACACB, ACOX1, ACSL5, ACTB, ACTC1, ADA, ADCY6, ADCY9, ADD1, ADH7, ADRA1D, AGRN, AGXT2, ALAD, ALDH2, ALDOA, AMH, ANAPC1, ANAPC13, ANAPC2, ANTXR2, APH1B, ARHGEF12, ARHGEF4, ARHGEF9, ATP5F1D, ATP5MC2, ATP6V0D2, ATP6V1B2, ATP6V1E1, B3GNT5, BDKRB1, BLNK, BMP1, CA2, CACNA2D4, CACNB2, CACNG4, CAMK4, CASP9, CCL2, CCNC, CCND2, CCNE1, CCNE2, CD3D, CD40, CD44, CDC27, CDC40, CDC42, CDC6, CDH1, CDK6, CDKN1C, CDKN2B, CEP290, CHMP4A, CHPT1, CLDN18, CLDN20, CLDN9, CLTCL1, COX7A2, CREBBP, CRK, CSNK1D, CSNK1G2, CXCL8, CYP39A1, CYP3A43, DCPS, DDIT3, DDX23, DHRS3, DNAJC3, DOCK1, DPYSL2, DRD2, DYNC1I2, DYNLL1, EGFR, ELOA, FABP3, FABP5, FBXW11, FGD3, FGF1, FGF17, FGF19, FURIN, GABBR1, GABRG2, GALE, GBA1, GCGR, GCLM, GJB3, GJB5, GLMN, GNA11, GNAI2, GNG5, GNPAT, GRAP2, GSR, GTF2H4, GUCY1A2, H2AC12, H2BC14, H2BC15, H2BC3, H2BC9, H4C11, H4C8, HCK, HLA-DRB1, HLA-DRB3, HMGA1, HNRNPU, HSP90B1, HTR3B, IER2, IFNA5, IFNA6, IGSF5, IKZF4, IL1B, ITGA10, ITGB7, ITPR2, ITSN1, KCNJ8, KCNN1, KIF2C, KLRC2, KRAS, L1CAM, LAMA5, LAMC1, LAMP2, LAT, LMAN1, LRRC4C, MAP2K2, MAP2K7, MAPK10, MAPK14, MARCKS, MCM10, MCM2, MGRN1, MLST8, MMP13, MYC, MYH2, NCK1, NDUFA5, NDUFC1, NDUFS3, NECTIN1, NFKB2, NRAS, NUP133, NUP153, NUP188, OCLN, ODC1, OPTN, OR1N2, OR2H1, OR51L1, OR51S1, ORC1, OSBPL5, PABPC1, PARP9, PDE1A, PDGFC, PELI2, PI4KA, PIGW, PIK3AP1, PIK3C2G, PIK3CA, PIK3R2, PIK3R3, PIK3R5, PLA2G2C, PLCB3, PLCG2, PLEKHG2, PLIN2, PLK1, POLE2, POLR2G, POLR3A, PPP2R1B, PRIM1, PRIM2, PRKAA1, PRKAR1A, PRLHR, PSMA6, PSMB1, PSMB7, PSMB9, PSMC2, PSMC4, PSMC5, PSMD1, PSMD13, PSMD2, PSMD5, PSME1, PSMF1, PTGIR, PTPN21, PTPN6, PYGM, RALA, RANBP2, RANGAP1, RHEB, RHOA, RIGI, RPA3, RPL17, RPL23A, RPL26, RPL34, RPS27A, RPS27L, S100B, SAC3D1, SATB1, SEC61A1, SERP1, SERPINE1, SERPINH1, SGCA, SGCG, SHTN1, SKP2, SLC18A1, SLC25A12, SLC32A1, SLC3A1, SLC6A1, SLC6A12, SMO, SNAP23, SORD, SPCS3, SRSF2, ST6GAL1, STAT2, STK26, SULT1A1, SUMO1, SYK, TAAR6, TAB2, TANK, TGFB2, TLN1, TLR7, TMPRSS3, TNFRSF21, TP53, TRAF2, UBA52, UBE2D1, UBE2D3, UGT1A5, UGT2B17, UPB1, VCAM1, VEGFA, VPS37B, VWF, WEE1, WNT16, WWP1, YWHAH, YWHAZ, ZNF425

Column: CAS-112-4377-s001.xlsx-Supplementary_Table_8-Unnamed_56
Caption: Research [JFCR]. Clinical information of samples analyzed in this study is shown in Table **[Link]**  Supplementary Material  Click here for additional data file
Genes (280): ADAM10, ADCY2, ADCY7, ADIPOQ, ADRA1B, AK5, ANAPC4, ANGPTL4, AP3S1, APH1A, ARHGEF18, ARHGEF3, ARSA, ARSK, ATP10A, ATP2C2, ATP6V0C, ATP6V1C1, B3GNT9, BCL2L1, BLM, BMP5, BRPF3, BTK, C1QA, C9, CACNB3, CALM3, CAMK2A, CCDC6, CCND3, CCNE2, CD3E, CD55, CD7, CDC20, CDC42, CDK4, CDKN1B, CDKN2C, CEP41, CEP63, CLDN11, COX6A1, COXFA4L2, CPSF1, CRB3, CRLF2, CRMP1, CSNK1E, CSRP2, CYP1A2, DHRS4L2, DIO1, DKC1, DLD, DLGAP5, DNAH1, DNAJC3, DOCK2, DPYSL3, DRD3, DYRK1A, ECSIT, EXOSC5, F11R, FABP6, FAS, FFAR4, FGF2, FYN, FZD2, GABRG3, GALK1, GBP4, GCH1, GHSR, GNA15, GNAI3, GNG7, GNPAT, GNPNAT1, GP6, GPD1, GSK3B, GSTA5, GSTK1, GTF2F1, GUCY1A1, H2BC14, H2BC9, H3-3A, H4C2, H4C3, HCK, HDAC10, HLA-DPB1, HLA-DRB3, HLA-F, HMOX1, IFNA6, IFNA7, IFNB1, IL1B, IL32, IL6, IMP4, INCENP, INPP5J, INS, IRAK2, IRAK4, ITGA8, ITGB8, ITPR3, JAML, KALRN, KAT2B, KCNJ9, KL, KRT8, LSM1, LUM, LY96, MAL2, MAP2K1, MAP3K7, MAPK11, MAPK12, MAT2B, MED31, MMP14, MYBPC3, MYH4, MYL7, MYLK, NAPA, NDUFA6, NDUFC2, NDUFV1, NECTIN2, NELFA, NF1, NFKB2, NLRP3, NME1-NME2, NPB, NRAS, NT5C3A, NTSR2, NUP43, OR1N1, OR51A7, OR51F2, ORC2, PAK1, PAPOLB, PAX6, PCF11, PDCD6IP, PDE1A, PDE1B, PDGFA, PELI1, PELI2, PEX2, PIK3CB, PIK3R1, PIK3R6, PIP4K2A, PKP1, PLCB1, PLCG1, PLEKHG2, PLG, PLOD3, PNPLA2, PNPT1, POLA1, POLH, POLR2H, POMC, PPP2CB, PPP2R5A, PPP2R5D, PRIM1, PRIM2, PRKAA2, PRKAR1B, PRKAR2B, PRKCA, PRKCE, PRL, PRLR, PRPF18, PSMA7, PSMB10, PSMB2, PSMB8, PSMB9, PSMC3, PSMC5, PSMC6, PSMD2, PSMD3, PSMD6, PSMD7, PSME1, PSME2, PSMF1, PTGDS, PXN, RANGAP1, RAP1B, RARA, RASGRP1, RBX1, RCHY1, REL, RELA, RHOA, RNASEL, RPL18, RPL24, RPL27, RPL3, RPL35A, RPL39L, RPS27, RPS3, RPS6, S100A12, SAA1, SAMHD1, SEH1L, SELENOP, SEMA3C, SGCA, SH2B2, SLC16A8, SLC18A2, SLC34A3, SLC3A2, SLC6A2, SMPD2, SNX5, SPTBN4, SRSF3, SUCLG1, SULT1A3, SUMF1, TAP1, TAP2, TGFB1, TGFBR1, TIMM50, TIMP2, TJP1, TNF, TNFSF9, TRAF2, TRIB3, TUBAL3, TXNRD2, UBE2C, UBE2D2, UGCG, UGT2B15, ULBP3, UNC5A, UTS2R, VCAM1, VIP, WEE1, XCL2, XPO1, YIPF6, YWHAZ, ZNF483, ZYX

Column: CAS-112-4377-s001.xlsx-Supplementary_Table_8-Unnamed_57
Caption: Research [JFCR]. Clinical information of samples analyzed in this study is shown in Table **[Link]**  Supplementary Material  Click here for additional data file
Genes (277): A1CF, ABCG4, ACADVL, ACO2, ACTN2, ADCY5, ADCY6, ADRA1A, ANGPTL4, AP1S2, APLNR, APOBEC3G, ARAF, ARFIP1, ARHGAP5, ARHGDIA, ARHGEF2, ARSB, ATP5MC1, ATP6V0C, ATP6V1B2, ATP6V1C1, AURKB, BBC3, BMP6, BTG2, BUB3, C2, CACNA2D4, CACNB4, CALCRL, CAMK2A, CBFB, CBLB, CCNB1, CD3G, CD5, CD9, CDC5L, CDC6, CDH1, CDK4, CDK6, CDKN1B, CEP135, CEP70, CERS4, CFLAR, CITED2, CLIP1, CLTA, CMPK1, COL23A1, COXFA4L2, CREG1, CRKL, CSF2, CSNK2B, CTSD, CUL1, CX3CL1, CYC1, CYCS, CYP1B1, CYP2A6, DCP1B, DDR2, DHRS7, DLAT, DOCK3, DRD5, E2F1, EGF, EGFR, EIF4EBP1, FABP7, FGD1, FGF19, FGF22, FHIT, FURIN, G6PC2, GAB2, GABRR1, GALR1, GALT, GCNT3, GIT1, GJA1, GLA, GLS, GMIP, GMPR, GNA11, GNAI3, GNAL, GNAQ, GNAS, GNG10, GNG7, GPD2, GRWD1, H2BC17, H3-3A, H3-3B, H3C13, H4C5, H4C8, HDAC7, HERC6, HGF, HLA-DRB5, HLA-E, IBSP, ICAM2, IFI44L, IFNA7, IFNA8, IL17RB, IL1R1, INS, IRAK1, IRAK4, IRF7, ITGA8, ITGB5, KCNH4, KCNJ10, KIR2DS4, KLK8, KRAS, LAMA3, LAMB1, LDLR, LEPR, LIFR, LPCAT4, LSM3, MAG, MAGOH, MAML2, MAP2K2, MAPK14, MDM2, MED30, MET, MMP15, MOGS, MYH7, MYH7B, NARF, NCSTN, NDUFA7, NDUFS1, NDUFS4, NDUFS6, NELFE, NFIL3, NHP2, NLRP1, NOD2, NPW, NUP107, NUP43, NUP62, OCLN, OR51S1, OR52B4, OR52R1, OR7G2, ORC4, P2RY10, PAK1, PANX1, PCSK1, PDE1B, PDGFB, PDPK1, PELI1, PIK3C2A, PIK3R3, PIM1, PLA2G12A, PLA2G2D, PLA2G4E, PLCE1, PLCG1, PLEC, PLK1, PMPCB, POLE, POLR2A, POLR2I, PPP2R5B, PPP3CA, PRIM2, PRKAB1, PRKAR2A, PRKCB, PRLR, PROS1, PSMB1, PSMB3, PSMB9, PSMC1, PSMC4, PSMC6, PSMD1, PSMD3, PSMD4, PSMD6, PSMD8, PSME2, PSMF1, PXMP2, RAC1, RAC2, RAE1, RAP1B, RAPGEF4, RB1, RBX1, RDH16, RELA, RFC4, RGS16, RPL18A, RPL26, RPL30, RPL37, RPL3L, RPS2, RPS27A, RPS6KB1, RSU1, S100B, SF3B6, SGCB, SLC1A4, SLC25A10, SLC25A4, SLC2A5, SLC35D1, SLC44A2, SLC4A1, SLC6A3, SMAD9, SMOX, SNAPC4, SOS1, SOS2, SPC24, SRPRB, SRSF4, STARD6, SULT1C2, TANK, TAP2, TIAM1, TK1, TLR8, TPM3, TREM1, TRIM25, TSC1, TYROBP, UBE2D3, UBE2K, ULBP2, USP9X, VEGFD, VIPR1, VLDLR, VPS4A, WSB1, YWHAE, ZFP1

Column: CAS-112-4377-s001.xlsx-Supplementary_Table_8-Unnamed_58
Caption: Research [JFCR]. Clinical information of samples analyzed in this study is shown in Table **[Link]**  Supplementary Material  Click here for additional data file
Genes (270): AAAS, ACSL5, ACTN3, ADAMTS3, ADCY1, ADCY7, ADH6, ADRA2A, AGT, ALDH8A1, ALDOB, ALG8, ANP32E, AP1M1, APOD, APOM, ARF1, ARHGEF6, ARSJ, ATP5PB, ATP6V1B1, ATP6V1D, B3GNT7, BCKDHB, BDNF, BLNK, BUB1B, C1GALT1C1, C1R, CACNG2, CALM3, CAMK2B, CBFA2T3, CBL, CBLC, CBR1, CCL2, CCN2, CCNA2, CCNB1IP1, CCNC, CD2, CD247, CDC25A, CDC42, CDK2, CDKN1A, CENPN, CEP57, CHMP2A, CHRM3, CHRNA1, CHST6, CLTC, CLU, CMPK2, CPSF3, CSF2RA, CSF3, CSNK2A1, CTSB, CUL1, CXCL12, CXCR4, CYCS, CYLD, CYP2A7, CYP2W1, DAD1, DDB2, DEFB105A, DLL4, DUT, E2F2, EGF, EGLN1, EIF4A1, EIF4G3, ELL, EPO, ERBB2, ERBB3, F11R, FAH, FAM13B, FANCC, FBXO2, FCN1, FMO1, FOS, GABRR2, GAPDH, GCLM, GLB1, GLIS3, GLUD1, GNA11, GNA12, GNB1, GNG11, GNG13, GNG5, GPAM, GSN, H2BC17, H2BC21, H2BC9, H3C15, H4C13, H4C2, HLA-A, HLA-DQA1, HMGCS1, HNRNPA1, HNRNPM, IFNA10, IFNA5, IFNA8, IL23R, IRAK1, IRS2, ISL1, ITGA10, ITGB3BP, JMJD6, KCNH3, KCNJ11, KIF5B, KRAS, LAMB4, LAMC2, LEFTY2, LIN37, MAGED1, MAP2K3, MAP2K4, MCHR1, MED14, MED15, MED4, MEF2A, MLST8, MMP16, MRPL13, MYH14, MYH6, MYO10, MYO18A, NAIP, NDUFA7, NDUFA8, NDUFS2, NDUFS5, NFATC2, NFKB1, NME5, NMUR1, NUP42, OFD1, OPN1MW, OR4X2, OR51F2, OR52I2, OR7G3, ORC5, PAK3, PALS1, PAPSS2, PCSK4, PDE1A, PDGFB, PDPK1, PECAM1, PEDS1-UBE2V1, PEX26, PIK3C3, PIK3CA, PIK3CD, PIP5K1C, PLA2G12A, PLA2G4E, PLCB4, PLOD2, PLPP1, PMAIP1, POLE2, POLR2B, POLR2J, POLR3K, PPARG, PPIA, PPP1R12A, PPP2CA, PPP2R5C, PPP3CB, PRDX1, PRKAB1, PRKAB2, PRKACA, PRKAR2B, PROP1, PSEN1, PSMB10, PSMB2, PSMB4, PSMC2, PSMC5, PSMD1, PSMD2, PSMD4, PSMD5, PSMD6, PSMD9, PSME1, PTEN, RAF1, RALBP1, RAN, RDX, RHOQ, RIPK2, RPL19, RPL27, RPL27A, RPL37A, RPL4, RPS27A, RPS6KA1, SAA1, SEC13, SERPINC1, SF3B5, SGCB, SGO2, SIAH1, SIGIRR, SKIC8, SKP1, SLC47A2, SLC4A2, SLC6A6, SLC7A11, SOS2, SPP1, SRC, SRSF5, SSX2IP, ST8SIA4, STAT1, SULT2B1, TAPBP, TGFB3, TH, TIMP1, TIMP3, TK2, TOMM20, TRAF1, TRIM25, UBA52, UGT1A9, ULBP1, UNG, UQCRH, VCAN, VIPR2, VTN, YWHAG, YWHAZ, ZNF519

Column: CAS-112-4377-s001.xlsx-Supplementary_Table_8-Unnamed_59
Caption: Research [JFCR]. Clinical information of samples analyzed in this study is shown in Table **[Link]**  Supplementary Material  Click here for additional data file
Genes (274): A2M, ABCB4, ACD, ACLY, ACSL1, ACSS2, ADAM17, ADAMTS2, ADCY3, ADH7, ADIPOQ, ADRA2B, AGTR1, ALCAM, ALDH2, ALG12, ALMS1, APBB1IP, ARSB, ATP5F1E, ATP6V1A, ATP6V1C1, ATP6V1E1, ATP8B3, AURKA, B4GALT5, BIRC2, BMP2, C1QC, C1S, CACNG2, CAMK2D, CARD11, CBL, CCL5, CCNA1, CCND2, CCNH, CCNT1, CD160, CD4, CD55, CD8A, CD9, CDH1, CDH24, CDK12, CENPK, CHUK, CKAP5, CNOT8, COX7A2L, CPSF2, CSNK2A2, CTNNA1, CTNNA2, CTNNB1, CYCS, DDOST, DEFB106A, DHX58, DMAC2L, E2F3, EGF, EIF2S1, ERCC6L, EXT1, F2RL2, FAM153A, FBXO7, FBXW7, FBXW8, FGF21, FH, FMO2, FOS, G6PC2, GAD1, GLCE, GLDC, GLUL, GM2A, GNA15, GNAI1, GNB2, GNG7, GNGT1, GNS, GOT1, GPAT2, GPAT4, GPER1, GPR132, GPR83, GRHL1, GRHPR, GZMK, H2BC17, H2BC21, H2BC9, H4C1, H4C14, H4C5, HIP1R, HLA-B, HLA-DPA1, HLA-DQA2, HLA-F, HNRNPA2B1, IDI1, IFITM1, IFNA10, IFNA14, IFNA4, IL12A, IL13, ITGA6, ITPR2, KCNJ12, KIF2A, KLF4, KPNA1, KRAS, LAT, LEF1, LEP, LGALS7, LNPEP, LRR1, MAGED1, MAP2K6, MDM2, MEF2C, MMP17, MPHOSPH10, MTOR, MYH9, MYL9, NAGLU, NASP, NCBP1, NDUFA9, NDUFS3, NDUFS6, NEDD4L, NET1, NFKBIE, NOD2, NR3C2, NRAP, NUMB, OR10A2, OR4B1, OR51E1, OR52R1, PAFAH1B1, PARD6A, PCYT2, PDE1B, PDE3A, PDE7B, PDGFD, PDGFRA, PDIA3, PEX3, PIK3AP1, PIK3CA, PIK3CB, PIK3CG, PIK3R1, PIK3R2, PIK3R3, PLAAT3, PLCB2, PLCB3, PLCG1, PLCG2, POLR1H, POLR2C, POLR2K, POLR3D, PPP2R1A, PPP2R5D, PPP3R1, PRKACB, PRKAG1, PRKCA, PRKCB, PSEN2, PSMA1, PSMA4, PSMB3, PSMB5, PSMC1, PSMC3, PSMC6, PSMD10, PSMD2, PSMD3, PSMD5, PSMD6, PSMD7, PTPN11, QSOX1, RALGDS, RANBP2, RASGRP4, RDH5, RELA, RPL17, RPL21, RPL28, RPL30, RPL38, RPL5, RPS6KA1, RPS6KA2, RRM2B, SAMD9L, SEMA5A, SEMA6D, SFN, SGCD, SGO1, SGPP1, SIRPG, SKP2, SLC17A8, SLC25A1, SLC25A31, SLC6A7, SMAD7, SNRNP40, SOD1, SRC, SRSF6, SSPN, ST8SIA2, STAT1, STAT2, STEAP3, STEAP4, STOM, STX12, SULT2A1, TBL1Y, TBXA2R, TBXAS1, TEX12, TFF3, TNR, TOMM70, TOR1AIP2, TP53, TRADD, TRIP13, TSPAN8, TSPYL2, TUBGCP6, TXN, UBA52, UBE2D1, UBE2L6, UGT2A1, UQCRFS1, VHL, WARS1, WASL, WNT1, XCL1, XPO1, YWHAE, YWHAH, ZNF610

Column: CAS-112-4377-s001.xlsx-Supplementary_Table_8-Unnamed_60
Caption: Research [JFCR]. Clinical information of samples analyzed in this study is shown in Table **[Link]**  Supplementary Material  Click here for additional data file
Genes (264): ABCA6, ACAP3, ACOT2, ACTN4, ADIPOQ, AGRP, AGTR2, ALDH1A3, ALG5, ANAPC13, ARHGDIB, ARHGEF11, ATG5, ATP5MC3, ATP6V0C, B3GAT3, BAD, BMPR1B, C3AR1, CACNA1I, CALML5, CALR, CAMK2G, CASP1, CASP9, CCNB2, CCND1, CCNE1, CCNT1, CCNT2, CD28, CD3D, CD47, CD8B, CD9, CDK1, CDK4, CDKN1B, CENPH, CHKA, CLDN18, CMKLR1, COL3A1, COX5A, CSNK2B, CTNNA1, CTRB2, CUL1, CXCL2, CXCL3, CXCL5, CYP1A2, CYP26B1, DAG1, DCPS, DCTN1, DEFB107A, DEGS1, DLK1, DNTT, DST, E2F3, E2F4, EIF4E2, EP300, EPSTI1, EZR, F3, FAS, FBXO27, FBXO6, FMO3, FOXO4, G6PC1, GABRQ, GAD2, GMNN, GNAI1, GNAI2, GNAQ, GNB3, GNGT2, GOT1, GPBAR1, GPD1, GUCY1A1, H1-0, H2AX, H2BC12, H2BC21, H3C1, H4C13, H4C4, HADHA, HLA-C, HLA-DPB1, HLA-DQB1, HNRNPC, HRAS, HSD11B1, HSP90AA1, IFNA14, IFNA16, IFNA2, IFNGR1, IL4R, IL9R, IRAK3, ITPR3, KCNJ14, KIF3C, KNL1, KPNB1, LDHA, LMNA, LRPPRC, MAGOH, MAML3, MANEA, MAP2K4, MAP2K7, MAP3K2, MAP3K7, MAPK1, MAPK13, ME2, MLLT10, MLNR, MUC16, MYH8, NDUFA10, NDUFS8, NDUFV1, NDUFV2, NFASC, NFATC2, NFKBIA, NFX1, NLK, NLRX1, NR4A3, OMD, OR10A5, OR10V1, OR4X2, OR52M1, PAK1, PANX1, PAPOLG, PDE5A, PDGFA, PDGFB, PEX6, PIAS1, PIK3CA, PIK3CD, PIK3CG, PIK3R1, PIK3R3, PIP4K2C, PLA2G2F, PLA2G4A, PLCB3, PLCG1, PNP, POLR2A, POLR2D, POLR2L, PPM1L, PPP1R12A, PPP2R1B, PPP2R5E, PPP3CB, PPP3R1, PRKACA, PRKACG, PRKAR1A, PRKCA, PRKCB, PRKCD, PRKX, PROC, PRPF31, PSMA2, PSMB4, PSMB6, PSMC2, PSMC4, PSMD1, PSMD11, PSMD3, PSMD4, PSMD7, PSMD8, PTK2, PUM1, RAF1, RFC4, RHOF, RICTOR, ROCK2, RPL15, RPL22, RPL27A, RPL29, RPL3, RPL39, RPL6, RPS3, RPS6KA1, RPS6KA2, RPS6KA3, RPSA, RTP4, SEMA7A, SERPINE1, SGCG, SHC2, SHC3, SLC27A6, SLC29A2, SLC30A7, SLC5A5, SLC6A9, SLC7A5, SNAPC1, SNU13, SOCS1, SOCS3, SPARC, SPDL1, SRSF7, SSNA1, STAG1, STAT3, STK11, STX5, SYK, TATDN2, TCIRG1, TGFBRAP1, TIAM1, TIMM8A, TIMP3, TLR9, TP53, TPI1, TPMT, TRIM37, TUBA1A, TUBA3E, TXNRD1, TYK2, UBE2E1, UGCG, UGT1A9, UGT2B10, UNC5B, UQCRC2, WNT2, WNT5B, YIPF6, YWHAH, ZNF600
